Paper: PMC13815700
Gene lists read by software from the paper's tables and supplementary files (Rummagene). Names were converted to human gene symbols, whatever the organism studied; row order is not kept.

Column: v1.xml-Table_1-Gene
Genes (6): IGF2BP3, ITGA2, GAPDH, COL11A1, MMP1, MMP7
